Paper: PMC9235033
Source: Rummagene, which extracts columns of genes from supplementary tables. Genes are given as human symbols even where the study used another organism, and not in the table's order.

Column: DataSheet1.xlsx-Table_S1-Table_S1_Primers_used_for_qRT-PCR
Caption: Click here for additional data file
Genes (14): BIRC5, BRCA1, CALR, CCNB1, CCNE2, CDK1, CDK2, CXCL12, E2F1, FOS, H2AX, IFI27, IL6, JUN
